Gene lists read by software from the paper's tables and supplementary files (Rummagene). Names were converted to human gene symbols, whatever the organism studied; row order is not kept.

Genes (15): ACTN2 BAG3 BIN1 CRYAB LMOD2 MYH8 MYL1 PPP1R12A SMPX SYNPO TMOD4 TNNC2 TNNI2 TPM2 TPM3
Column: nutrients-11-01072.nxml--Gene_Name
Caption: 26 out of 221 higher abundant proteins were annotated to the term contractile fibers (**Table 5**)  Upregulated proteins belonging to the GO category “contractile fibers” in the collagen (COL) and placebo (PLA) groupsACTN2ANKR2BAG3BIN1DESMF16P2MLRSMYH8MYL1MYOTIMYPT1PDLI3PSA6SMPXSMTL1SRCHSYNCISYNEMSYNPOTMOD4TNNC2TNNI2TPM2TPM3TRI54CRYABLMOD2

Paper: PMC6566884
